Gene lists read by software from the paper's tables and supplementary files (Rummagene). Names were converted to human gene symbols, whatever the organism studied; row order is not kept.

Genes (1773): MED22 XRN1 USP8 RUSC1 SPAST ZNF286A BIN2 PRRC2A FAM177A1 TGFBRAP1 PPID DGAT1 POMT1 SREK1 GATA3 LRRC14 CBX1 PRDM8 ACAP2 SPIN3 LETMD1 CSF3R TMEM126A P2RX5 BID SRP54 HEBP1 SFXN1 EED CXCR4 FBXW4 NR4A3 ZNF513 PPP1R8 MKNK1 GABPB2 DNAJB2 EIF3A BUD13 POLR1D PEX7 PLCG1 SORL1 FAR1 CCDC50 RASSF2 DCAF7 ARPP19 F11R THAP7 RBM14 NUP88 DSE ACSS2 BAZ1A TBP DMTF1 IVNS1ABP XPO4 PPP1R12A TRAF5 PTMA ZNF653 SRSF5 AATF CYFIP1 TCF7L2 PREX1 TCAF1 RREB1 CMIP FNDC3A E2F6 CXCL2 ZNF430 ATP2B1 PDE4B RSRC2 ZNF460 ERGIC1 PPP2R3A CDC42SE2 TRIM52 TNPO1 YWHAE CD151 GGA3 SLC44A4 SLC25A39 MTERF3 SUMF2 UBL7 RUFY1 STXBP5 TMEM115 MS4A3 LEP IKBKB SS18 WAPL SNRPF OTUD1 LYPLA2 PLEKHA1 WDR55 SLC43A3 LENG8 ACOT1 RBM33 OCEL1 SUMO2 NAA16 AMMECR1L NR4A1 NFATC2IP UBA2 TSLIG3A IL17RA MBNL3 PRR13 CAMP SERPINB9 PDK1 CYRIB VHL WDR91 NAXD HADHB BACH2 IL1B MED7 CALHM2 SASH3 GSN SNW1 INTS6L HEXD PTPN22 ADD3 ZNF318 TDRD9 OSTC EDF1 RNF40 WSB2 SMG1 TTLL4 CLK3 JUN SLC36A1 INSIG2 BCL2L13 BUB3 DGKD VPS33B RNF125 PLEKHG1 SLC2A11 CNOT9 PDXP DEGS1 GJB6 DDX3Y PEMT PARP14 TIAL1 MTPAP UPF2 CXCR2 ITM2A RPS24 HOXB2 APH1A TMX4 MED1 PEX11B THOC7 GPI VAMP1 MRPS9 NUP85 FCGR3B KIF2A CPM CAPN12 AP2A1 FTL NT5C2 PRIM2 PPP1R7 ANKRD6 CLK2 ISM1 ATG3 MAP3K1 C2CD5 BTF3L4 NOP58 SP140 LRRC59 ARMC5 C1D XKR8 SLC40A1 MRPS18A TMEM41B VPS13A COL8A2 SYPL1 ALDH6A1 MSH3 MAGED4B BRWD3 PUF60 CCNC SERBP1 SCAMP1 NTRK1 BAK1 CELF2 AGL CCDC22 PISD TLK1 LSM5 EIF2S3 TCP1 KCMF1 GPT2 CD28 DMXL2 PLOD3 SLA KPNA4 TIMP1 CSNK2A2 SLC36A4 SLC25A20 RSL1D1 ZNF136 NGRN HLA-F RASSF1 DNAJB9 FAM174A CELF1 STN1 AP2S1 DPH5 PRP4K BCLAF1 NQO2 NDUFA11 FIBP HSP90B1 GAMT DOK2 SPAG7 CAMSAP1 APOL2 NCOA7 MAGOHB CXCR5 EXOSC10 PAN3 ZNF792 TAPT1 MFF LCP2 POFUT1 U2AF1 ATOSB CORO2A SRSF11 SBF2 TARDBP WDR44 TSNAX FBXO38 POLR3H MEFV OGT RDH14 RPUSD1 SLC12A6 CD1D RANGAP1 ERP29 TCEA2 H4C14 IFFO1 ACBD6 PPP4R1 IKZF3 FCF1 POLR2J3 CLN8 GMDS DNAJB1 ZNF493 MTF1 PEDS1-UBE2V1 RHOT1 PPP3R1 DENND10 GSK3B CBL GPBP1 MTHFR VWA8 HERC3 CHKA GALNT11 PDCD2 SLC26A9 NLRP1 PSEN1 NRCAM TOPORS HOOK1 USP6 RPL7L1 UBE2Z HACL2 LGR6 RPGR HERPUD2 DYRK2 TRAPPC10 DGAT2 ACIN1 HNRNPA1L2 USP9Y FKTN GPATCH8 MED16 P2RY10 SUMO4 HCCS LRRK2 CPSF2 PIP4K2A WDR33 MACROH2A1 TSN SLC13A3 GLYR1 SNRPB PIK3R5 HK1 TNFRSF10A CCNG2 ARL6IP1 RFWD3 RANBP10 TAB2 PITRM1 KYAT3 ZBTB2 TEX261 ARID2 BIRC3 PLSCR3 TUBE1 RPL12 SUGP2 NAXE MSN PTGS2 GCN1 MYL12A TACC3 LYAR AKAP17A RBM5 TRIM38 ZDHHC18 UBA6 ARHGEF1 BLCAP SCAND1 ARPC3 WDR46 CENPC RABGEF1 CSNK2A3 BCAS2 POTEM SYNJ1 PSMB8 EPOR ESRRA EIF4EBP2 PSMD12 COMMD1 TLE4 DNAJC8 FABP5 ISCA2 ZNF148 RPL22 DLAT PLAAT3 UTRN ACP4 ZFAND2B PSTPIP1 LGTN DDX1 CUL9 ZNF106 PABPC1 SEC11C PABPC3 ATP23 SLC20A1 DEFA1B HAGHL RAB3IP TRIM24 ZNF524 SNRPC DPP7 AIP LCMT2 OSBPL9 MTPN NUDT14 STIM1 MRPL12 MORF4L1 RPL7A YME1L1 CALHM1 GALNS CLCN6 CASP8 NDUFS2 STX3 PSMD10 TMEM191B SIK3 DIAPH1 RNPC3 TAPBP NECTIN3 TOP3B AHCY MRPL32 PBX3 ZBTB11 GPM6A SLC15A3 RAB5A LMO2 MANF CD6 SF3B6 GTF2F2 OTUB1 SLC25A23 HELZ ANKMY1 STX5 TIMM44 SLC52A2 EXOC8 SPIN1 CIB1 PIGP RP2 LMNB1 HSPBAP1 RNF166 STRAP TMEM63B DNASE2 RBM26 SEC23A SRPK2 ALPK1 LTA SNAPC3 PRKCB OAT ORM1 OSBPL8 PTEN ATF4 TOPBP1 BTBD1 PEBP1 IL33R NCOR2 CS ANKRD13C GBP3 SGF29 GORASP1 ACP5 LSM14A NFATC1 MS4A2 XRN2 PPP2CA ELOC FGR RPS27A SH3BP2 MTHFD2L CTNNB1 EGR1 PSME2 CNIH4 GPN1 CYP4F3 FLNA RAP1GAP2 DCUN1D1 ARFGEF1 BTN2A1 RFK RPL23 RANBP9 SNAP23 TPP2 RSRC1 PRKDC STARD7 NEK3 TSR1 HHEX MFSD8 ZNF500 SYVN1 ATXN1 SNURF SHMT2 CIRSR NPTN WDR37 ORMDL1 EPCAM TSLIG1 GZMM MGAM MAP4K5 RPS6KC1 TUT7 CNPY3 PSMA4 TXNL1 DISC1 SLC35D2 CTBP1 DHX9 CCS RGPD2 KDSR DCDC1 ZFYVE1 SPRY1 SMAP1 PKIA TPM4 PRPF38A TMEM154 FAM193A LGALS9 LDHAL6A RRM2B ZNF101 GATAD1 SREBF2 NCF4 SH2D5 ANKRD20A1 GNL3L BRMS1 BEX2 TAF6L DDB2 SLC30A7 PSMD13 LYZ ECHS1 UQCRC2 NINJ2 DCXR MRPL16 LIPT1 GRPEL2 THUMPD1 RHPN1 PTBP1 STRIP1 SERP1 MPHOSPH10 ARF6 CRACR2B TDP2 CAPZA2 ARHGEF11 IL1RAP DYNC1H1 PHF5A GLO1 PCCB FAM193B TRIP12 SS18L2 AFMID CLC TRMT5 DNAJC10 ADGRG3 FHIP2B ESYT2 ZNF672 CPNE8 TUBGCP6 BRD8 NUP62 ACAD8 ATP5MC1 IL23A SIL1 MME SNTA1 ERO1A MYL6 HDAC7 RSPO3 KAT7 AK1 CEACAM8 CDK11B CD2BP2 MPHOSPH6 AMY1C WDR81 TNFRSF10D CCNB1IP1 MED13L MAN2A2 HSPE1 BOLA2 TMEM9 G2E3 LIME1 CHORDC1 TRIM56 TBC1D10B BIN1 ZNF576 HCAR3 CDKN1A SPOPL LILRA5 LCK CD164 ALYREF UGGT1 ENOPH1 GRN ID2 CRB3 GRIPAP1 CSGALNACT2 LILRB1 ITGAX LSG1 PLCL1 ALDOB DCAF6 ASB3 DESI2 ZFAND6 ALG13 RICTOR CRTC2 JTB HLA-A NELL2 HNRNPC YBX1 ALKBH3 DHCR7 NBL1 TADA2A UQCRH LTV1 ANP32A SNRNP70 LYRM2 ZNF264 TCERG1 JUNB RPS27 ZNF426 DCAF13 ZNF655 GATAD2B STMN2 RGS1 FYN SP110 LACTB DYNC1LI1 TUBB TXNRD1 TOP1MT MS4A14 PVRIG TMEM70 AP2B1 OSCAR SON KDM5C CNOT8 TMEM181 RMDN3 TMED4 BRD10 INTS6 SH3GLB2 LY75 CD47 SLC25A3 JPT1 SNRPD2 CDKN2D NR2C1 PKN2 MRPL27 GTF3A MMGT1 TBC1D13 USF2 SNRNP35 RSU1 STK35 NPHP3 NME2 NBPF14 ASB6 POU2F2 FRY NUCB1 CYTH1 RNF7 DDHD2 RAB12 HMGB1 GRAP AMY1B TBCA EEF1D HOXB1 KATNA1 SRSF8 EDEM3 MFN2 PRKACG HMBOX1 SUMO3 CHPT1 HNRNPH3 AP1G1 PLPPR2 METTL17 GPR174 DDX27 RPS3A DEFA3 SNTB1 SLPI POLG2 HMGB2 SNX1 ADI1 JADE2 AZU1 SPI1 TMEM94 GNA12 GGCT PKM USP14 DEFA1 CD40LG GIMAP7 CD320 NCOA1 CTR9 ZNF766 NMD3 P2RY13 LYSMD2 QTRT2 TMED2 DIP2B PLEKHA2 SORBS3 SFPQ RPS15A KATNIP CCT6A EID1 NBPF1 CCDC6 NSG2 SRSF3 APPL1 DAPP1 EPG5 H2AX QRICH1 PEX16 ATP1B2 SERF1B VTA1 IRF2 SLC12A2 CD3G SNX29 ZNF669 TNFRSF4 TAF1L SMC3 ALG2 PGLYRP1 CASC3 DHX36 NAA50 SHPK VPS54 CNNM3 SLC25A44 FUBP1 VPS28 P4HA1 NDUFB11 FXYD5 ILK AFTPH ARHGEF10 UBE2E3 ZFAND1 TAF13 PHF1 C3AR1 TSEN34 UBE2N PRPF40A DNM1L LST1 ADAM9 ATAD1 EXOSC6 NFKBIE ADPGK FCGR2A ZFP36L2 AMY2B TOMM7 DAGLB PCBD1 CAST SEC63 TOMM40L S100PBP KCND3 ERI3 LPGAT1 P2RY12 NOCT CHIC2 FBXW9 TES TANK THG1L PAIP2 HSDL1 MRPL14 NAPA IL10 RDH11 FLVCR2 HSD17B10 ALPL CEBPA PPCS RANGRF POU2F1 RBM10 PRKD3 ARHGAP30 HAUS7 UHRF2 SLBP NIPSNAP3A S100A10 MRPS12 SLC9A6 BTF3 TSPAN17 GOLGA1 PHOSPHO2 MSI2 IDO2 RASGRP2 TSC1 MAD2L1 CENPL LYPD3 N4BP2L1 THOP1 RNF220 RBMS1 LTB4R BCL6B ZNF266 GPR183 TSPAN32 MPHOSPH8 SLC35F2 FSTL3 ZNHIT3 KMT2C THOC5 BCL11B GPAT4 LONP2 RGS2 PAFAH1B3 PIK3C3 CKS1B CLIP3 RAD1 ADRA2A MRPL10 SHCBP1 PIAS1 TEX264 AGPS RALGDS UBR7 CAMK2N1 ZNF839 GALNT10 CDK7 GXYLT1 POGZ RHBDF2 ATP5F1D SLC30A5 NR1D2 VDAC1 CRCP HDAC4 PPP1R12C ZMAT5 HAT1 TMED3 ZBTB25 ISYNA1 ZZZ3 RAB40C RAP1A SAP30L CCNL1 OLFM4 GPR19 LRP1 MOB1B TMEM205 CD46 IL12RB1 KRTCAP2 RNASEH2B MED30 S100A1 PLCL2 RASGRP4 ABHD14B RAB24 LYSMD3 MXD3 CD69 FAS SRGAP3 HNRNPUL1 ARF3 NUDT1 MYO1F RARS1 PRKD2 PTPRE UBE2F KMT2E RPS6KA4 CFH TTC38 PTAFR RAD21 RTTN RRAS2 TENT5C MCTP1 COX7B RPL14 TMEM167A H6PD CORO1B ADD1 DCAF11 SH3PXD2A SFI1 MYL5 ZNF23 ZMYM3 MIGA1 MRPL53 CHD6 CAND1 GOLGA4 CCNDBP1 RPUSD2 MAGOH DNAJC9 TRIT1 RBM6 GABARAPL2 ROCK1 SLC3A2 CCR4 PSTPIP2 ZNF518B AMBP AEBP2 ANKRD12 PDCD10 LNPEP ELOVL4 EBPL TRMT10C MPO DYNC1LI2 CANX MED27 IFI6 SEC24B TCF12 GNRH1 SS18L1 VCAN RNF130 GATA2 TJP3 STRADA RBBP7 BOLA3 RPL32 EEF1B2 PJA1 CYP20A1 DHPS RANBP6 DPP8 SUV39H1 FAM76A SPAG9 ELOVL1 TTC39C PRCC KANSL1 KLHL28 SRGAP2 NANS PRKX SLC25A43 ADNP NDUFA13 RPL13 NGLY1 HACE1 SMN1 CEACAM6 LCN2 ADCY7 CHN1 MRPL47 RPS10 BMF APOBEC3F PLS1 NXT1 AGAP6 TMEM128 TUT4 SLC9A1 PPM1K SLC16A12 DBNDD2 ADAR MBTPS1 ARHGAP9 ZNF668 ZNF135 UBE2R2 COMT RPS9 ERCC1 FGA RBM25 ASB8 ANKRD37 DUS4L ATG4B BSCL2 CHCHD7 ATP1A1 ICOS IL18 RBBP4 RAB28 CPNE1 ASB7 SENP7 SUMO1 TOX4 ZC3H11A EGR2 PNPLA7 VTI1B FERMT3 XKR6 TMT1A DAPK1 DDRGK1 ADCK2 LIAS CD9 MGAT4A DVL3 MCM8 SAR1A MALT1 PFN1 FAM24B CCDC25 EWSR1 ARL5A ZNF446 RPS6KA3 GLMN MBD2 PHF3 CCNK CD79A ABI1 ANXA3 BAX ANKFY1 PSMB6 LSM6 JMJD8 HYOU1 IRF2BP1 F5 DCAF1 DCAKD HLA-C IRF4 HAL ZNF333 SOX8 UTP6 RPN2 UFC1 RBM34 UBE4B SIRPA NT5DC1 AFF4 DDX19A RRN3 ATP2A3 TCEA1 BRIX1 ARMC1 ADAM10 EXOC1 HDAC3 EFHD1 SLCO3A1 PRPF39 RPL26L1 AKAP9 VPS26A GPC2 GTF2E2 ZNF277 LDAF1 LSP1 MBD1 ATRIP LPP LRATD2 DICER1 TMEM120A DHTKD1 GPC5 PPP2R5C RPL37A KLHL2 SVIL SHOC2 STAU1 EIF4G2 XRCC6 GUCA1B CAMLG DYNLT3 BECN1 RASSF5 INO80 CORO1C RTN3 TAF1D CRYGS ARL6IP4 P4HTM ACTG1 PDCD7 TJP2 THBS3 TXN ETFB PRMT1 ATP5PF CARS1 TAF15 LUZP1 FLT3LG BNIP3 GARRE1 PIAS2 OSM MAGED1 GOLIM4 PI4KA SULT1A2 RALGAPA2 XBP1 NOP2 GNB4 PIK3R1 FOSB RPL7 DUSP1 PLEKHM2 MARK2 ZNF512B ZNF699 WRNIP1 CCDC43 FYB1 ERP44 MRPL36 LRRC8A LTF ZNF700 TCEAL3 GDI2 G3BP2 CD226 HERC1 RNF31 USP32 GFOD1 WASHC4 SELENOS SGPP2 GSTCD NUMB HINFP ING5 TBC1D2B SULF2 CAMK2G ZDHHC12 TPK1 CAMK4 GDAP2 MRI1 EEF1A1 RNF114 IDH3B ADAM15 YWHAH CUTA CMTM8 OGFOD1 BLTP2 RSPRY1 CTCFL WASHC2A MYNN NAP1L1 CCR3 ATG12 TAF9 ZNF407 THAP12 VAPA ARNT GOLGB1 FGFR1OP2 NFE2L2 DEFA4 CSNK1A1 ABCB9 SLC39A3 POLR3F IFT38 NBPF3 CNGB1 CMTM7 SLC25A25 SLC2A3 GPRASP1 DGCR6 CAPN15 MCTP2 PGRMC2 CENPM TRAT1 PPM1B TGDS RSPO2 LRIG2 CSAD UBA52 HERC4 NFKBIB SNRNP48 SLC39A1 PGAP3 MTF2 NCF2 UFM1 HLA-E HNRNPH1 GNB5 TRMT2B ZNF526 WASL DEDD KYNU ARL16 ZNF525 RAB27A TOP1 ELMO1 RTL5 ATP5PB NHLRC2 PIN1 GNPTG ANKRD27 RNF44 YWHAG GNAQ GNPNAT1 KLF10 CD74 SHLD2 AXIN2 GNL3 INF2 VNN2 ASAH1 MAD1L1 IL18BP DYNLT2B MSRA CCNJ VASP WWP1 GPR18 SLFN11 NXPE3 IL18RAP PLAGL1 PXN SLC41A3 NOL9 CD44 MRPL3 SCFD1 ARAP1 OSBPL2 PPP1R15B ZC3H15 TCL1B ELP2 APEX1 PPIA WASF2 CRLF3 CRK ZNF75A TPRKB NAP1L5 HSD17B11 UBE2W LIN7C THOC1 PSMC6 FKBP1A CSNK1G2 ATP6V0B PRPF3 GPBP1L1 LARGE1 SMYD3 CASP2 EZR RFC1 GPR15 MLLT11 CRIP2 NKRF SMPD1 ANKRD28 TBC1D9B ZC3H3 PER3 PLEKHB2 BLOC1S1 OCIAD2 ARHGAP4 GNG10 IL7R GPR137 ITFG2 PHIP APBA2 ESD COG3 APBA3 MDC1 ALKBH7 RPS28 TBL1XR1 OS9 SELENOM GMFG HPSE SOCS1 GLRX FCGR3A DUSP2 TPMT TERF1 TNFSF13B STEAP3 SNAP47 PPIG GCNA KLF13 RTN4 TCN1 SCPEP1 CFAP36 CCDC69 GSDMB FKBP3 MTMR3 FCAR PCYOX1L GPS1 SALL3 RUMY4 SIPA1L3 TMED7 FBXL16 PCTP EXOSC9 CDC34 DMD ZNF12 SMARCC2 RUNX1 IQGAP1 UBA3 ABCD4 CWC22 RAB11FIP1 DPP3 TAF5L HMGN2 RPL8 CTDP1 SIVA1 ZNF17 ENTREP3 CCAR2 NCKAP1L TRPM2 CTSG ARRB2 LRBA PPIB TSPAN14 HDAC2 TMEM203 ZNF451 RPRD2 PTK2B PPA1 CDKN1B SSR1 SLC35B2 TMEM184B TOMM5 TP53INP1 CTSZ FAM117B KIF5C FKBP2 ARGLU1 VAMP4 ARID5B WDR54 APLP2 PHF20L1 NSUN6 INPP5F CD302 FRG1 RAD51C POLR1E MXRA7 FASTK SMAD5 DDX59 EIF4E SIN3B KCNA3 ACY1 RPSA RASSF3 EXOC7 SF1 KDM3B FGD2 FEM1A CCT7 PRKACB B2M LTB CACNB3 CCDC86 ARMCX6 LMNB2 NAA35 CARD16 SERPINA1 PPP4R3B AGTPBP1 R3HDM1 ZBTB35 RAB6A POLR1H CTLA4 GAR1 FYTTD1 MVB12A PSMA3 UTP18 CLOCK TATDN2 CCT2 CCNY CCNT2 DUSP6 ZWILCH PAK1IP1 TLE2 ASMTL ACOT2 MTR TNFRSF1B GBF1 ZRANB2 POLR3C CCR6 PHACTR2 TUBGCP4 TRAF3 TNFAIP8 SF3B1 CDC14A ASF1A ITGAM ITPK1 ALDOC STAB1 BCL7C SETX BCAS4 STARD4 ATG14 MBOAT7 OTULINL CMTM2 MATN2 AKTIP COPS8 TMEM127 ATP6V1E1 FAM8A1 CHMP1B RPL9 RTL8C HLA-G NBPF20 CMTM4 GOLGA6B PKN1 LY9 PPP2R5E NSD3 ING3 POLR2B WTAP GOLT1B SLC2A1 NKTR SLC35H1 SYT15 IWS1 GLOD4 HPS6 PRORP ARHGAP11A RPP21 UBE2K MAL DHX57 PHC3 ADCY3 SIGIRR ACSL1 ZBTB16 GAA ARG1 DCAF16 ATF6 CDC42SE1 TRAFD1 GCSAM CUEDC1 ESCO1 OGA ZNF436 DIS3 GOLGA8B WAC SLC50A1 NPEPPS TXNIP RPAP1 PIGH ATXN2L PDP1 SLC25A14 ZNHIT2 BAG4 PDHA1 EIF1AD GSDMA ASAP1 ABCC1 TMEM86B ITPRID2 KIF1B LSM12 GSG1L BRCC3 AMFR PPHLN1 CDC50B COPG1 XPO6 H2AJ ELMO2 ATP1B3 ETFRF1 MEX3C YTHDC2 PDCL3 SFSWAP CPA3 PPP2R3C AGMAT MIA2 CCSER2 SOX30 ZMYND19 SLC9A4 PDE4A SIRT2 PPWD1 ARHGAP27 UBE3B SLAIN1 SATB1 ZNF224 ATP2C1 CCDC136 ARHGAP17 PRKAB2 HELB RNF135 RPL31 HNRNPU UBL5 IFRD1 ANAPC1 PEX13 SMARCA5 UHMK1 ANXA11 GBA1 RFLNB CFD RRS1 OTUD5 RERE ZC3H7A UBR4 DNAJC2 TAF1B CYSLTR1 RPLP1 PI16 PRDX2 PDE8A ERMN MCL1 TMEM192 FEZ1 RRAS LUC7L3 CCDC71 RAD23B NUDT21 CIAO2A ARHGAP12 ZNF428 HSPA4 INPP4B KBTBD4 SERINC3 AKAP13 CXCL14 SFXN4 TIAM1 FDFT1
Column: 12985_2014_236_MOESM2_ESM.xlsx-HCVvsCTR-Unnamed_1

Genes (33): FOS SYPL1 EGR2 XRN2 PAK1IP1 NR4A1 CD28 RGS2 OSM ISYNA1 G0S2 CD40LG GPR183 SOX30 BTG2 CHMP1B SNTA1 PTGS2 CDKN1B TAOK1 MCM2 RAB24 DUSP2 EPCAM HBA2 DCDC1 CDKN1A NR4A3 AKIRIN1 PRKACG NSG2 ALKBH7 WNT7A
Column: 12985_2014_236_MOESM3_ESM.xlsx-HCVvsCoinfec-Unnamed_1

Genes (207): LARGE1 ZNF627 RPUSD2 TAOK1 POLR2D H2AC18 KLHL36 PHF5A ABCD1 UBB PLEKHF2 H3-3B HOXA5 ZNRD2 GSPT2 IL6 SENP6 CAMLG GCH1 HSDL2 BEX1 PLEKHB2 HLA-DPB1 CENPN GLTP SLC41A3 GMIP CCNDBP1 TARS1 EIF4H NLRP3 MSL3 HIPK2 EGR3 SLC25A39 H2AC25 LRRN3 CLIC4 TMEM39B MOB3C RNF41 PKM RAB33A RPS7 MT1A CWC15 NAP1L5 CBL AZIN1 SDC4 SLC25A26 HMGB2 RGS2 TCP11L1 FLYWCH1 TGM2 CDKN2C ODC1 TRAK1 ZMYM5 TRIOBP MRTFA B3GNT2 CAPZA1 GTF2IRD2B CCNC SLC38A2 TAF13 BTG2 ACTR3 HBD PTGES ZNF821 NUMA1 G0S2 VPS37D VASP FOXC1 DOCK8 COPG2 FAM24B CCNG2 DACT3 ARRDC4 LSM6 H1-2 OSM EZH2 IQGAP1 TMEM185A TMEM38B H2AC20 FPR3 APOBR HDC ISCU NAPB DUSP2 AKIRIN1 EEF1B2 KYAT3 ALAS2 HIP1R PTTG1 HELZ FBXO7 DIDO1 ASB3 MT2A AHNAK VAMP1 VHL SPG21 MRPL57 HBB RAD50 SIVA1 PCYOX1 TATDN3 NFATC3 H1-10 AP3S1 DGCR2 IKBKB MRPL39 CNIH1 VCAN YBX3 YWHAG KRT72 UGGT1 CDKN1A EGR2 CD58 DIAPH1 CACYBP ATG4B PPP4R3B TNPO1 DCTN1 RPS15A CDKN1B MEFV H4C12 SLC66A2 PWWP2B MGA SMG7 DENND4C THOC2 PAK2 MSN ELMO1 KLF10 FABP5 ZNF211 MNAT1 ADAP2 ZNF789 PHF19 BRWD1 SACM1L PAXIP1 COL7A1 ID2 ARRDC3 IP6K2 SNU13 PEDS1-UBE2V1 PLK4 SYT15 GLYR1 SLC71A2 STAB1 BCL11A LHFPL2 DPH3 RPN2 MT1E KANSL1 RNPC3 ST3GAL2 SLC43A3 ING3 SLC15A3 HBA2 ATP11B DIABLO OSBPL8 AHCYL1 NTRK1 CIB1 KCNK12 GALR2 NOCT ESYT2 CD99L2 SF3B6 STARD7 SLC25A34 LRRC32 VPS13C EDEM3 DMAC2L SEC22C BMPR2 RPL41
Column: 12985_2014_236_MOESM3_ESM.xlsx-HIVvsCoinfec-Unnamed_1

Genes (31): PLS1 IRF2BP1 ZNF507 SLC35A2 QTRT2 TERF1 CDCA7 FOXC1 RPS6KA3 EPCAM ODC1 NSG2 DENND5A MT1E TATDN3 ADAP2 SOX30 MCM2 KIF5C TMEM185A HIPK2 PRKACG KCNK12 MRPL39 RNPC3 PDE3B SNTA1 KDSR ISYNA1 ESYT2 HMGB2
Column: 12985_2014_236_MOESM3_ESM.xlsx-HIVvsHCV-Unnamed_1

Genes (8): EGR2 CXCR4 WNT7A TAOK1 PPP3CB MCM2 IL6 DUSP2
Column: 12985_2014_Article_236.nxml--Unnamed_0
Caption: expression levels of the selected DEGs/core genes were measured by quantitative PCR (qPCR; Table **3**)  qPCR confirmation of altered gene expression detected by microarrayIL6CXCR4TAOK1EGR2PPP3CBWNT7ADUSP2MCM2GZMBKLRD1WEE1SESN1

Paper: PMC4312599 (part 2 of 2)
